Paper: PMC9243266
Gene lists read by software from the paper's tables and supplementary files (Rummagene). Names were converted to human gene symbols, whatever the organism studied; row order is not kept.

Column: Table_2.docx-0-Gene; fonc-12-878219.nxml--Gene
Caption: accompanied by a lower original expression value of a gene. The mRNA primers ( **Table S2**)  Click here for additional data file
Genes (5): CDH1 FGFR3 INHBA S100B SCG2
